Gene lists read by software from the paper's tables and supplementary files (Rummagene). Names were converted to human gene symbols, whatever the organism studied; row order is not kept.

Genes (59): IFRD1 STC2 LDLR LDLRAD2 H4C8 IGFBP5 H4C15 EIF4EBP3 CCNE2 PCF11 TMEM121 PELI3 GDF15 EGR2 KCTD15 OSBPL7 SNAPC1 MTHFD2 ERBB3 CXCL8 PODXL SERPINB2 MAP2K6 SLC7A11 RASSF1 TXNIP TP73 LTO1 MYO18A LZTS1 NPY1R NR1D1 SLC6A9 PSAT1 CHAC1 EXTL1 GADD45B JUND CT45A7 TMEM171 DPYD PTGES ASDURF PTX3 JDP2 LPCAT1 LHX2 TRPV4 HSPA8 TCF19 CNIH2 C1orf216 NAV2 PSPH SNN CXXC5 H4C14 DAG1 LRRC45
Column: NIHMS1696735-supplement-Supplementary_Dataset_1.xlsx-Heatmap-Supplementary_Table_1_Gene_information_for_Fig_6a
Caption: influenced. The heat maps of TMZ and 56MESS displayed distinct patterns (Fig. 6a and **Supplementary Dataset 1**)

Paper: PMC8497438
